Gene lists read by software from the paper's tables and supplementary files (Rummagene). Names were converted to human gene symbols, whatever the organism studied; row order is not kept.

Genes (7): GAPDH, GPX4, ICA1, IL6, PTGS2, SLC7A11, STING1
Column: 41420_2022_Article_957.nxml--Gene
Caption: The murine monocyte/macrophage cell line RAW**2**  Primers used for qRT-PCR/sequence of siRNAsICA1STINGGPX4GAPDHTNFαIL-1βIL-6IFN-βPTGS2xCTmmu-ica69-simmu-GAPDH-si

Paper: PMC8994779
